Paper: PMC4726092 (part 3 of 13)
Gene lists read by software from the paper's tables and supplementary files (Rummagene). Names were converted to human gene symbols, whatever the organism studied; row order is not kept.

Column: srep19429-s4.xls-tchol-go-Unnamed_49
Caption: Supplementary dataset 3
Genes (144): SYT2, SYDE2, HACE1, SNTB1, GNA15, JPH3, CLCN3, SERPINE2, CLN8, SPTBN1, TINAGL1, SPATA17, BMP5, CDH1, GRIK3, GRM3, MACF1, CNIH2, PANX1, ARG2, RABGAP1L, KIT, ADGRG1, KIF6, KCNMB1, C5AR1, CACNA1E, PLEKHG6, SLC24A2, CDH2, JMJD6, SCN2B, ACHE, AOX1, CACNA1I, WNT11, CACNG4, EDN1, CHRNA3, PRKACG, GLRA3, DYNLT1, ALS2, PRKCD, GNB1, DOK7, SLC12A6, PID1, RASAL1, NLGN2, APP, SLC39A13, MYH7B, KRAS, FOXS1, ARAP1, ARRB2, CCR1, SYNJ1, RAB3A, ADAMTS18, WASL, SLC8A1, SMOC2, CORT, ASCL1, WIPI2, BBS2, IL13, TNFSF11, SRI, LPA, FDXR, KCNH4, ABCA12, APOL2, NEFH, LY6E, EPHA1, CACNG6, GYS2, NKX2-5, TSSK1B, RAMP2, SESTD1, CCKAR, LAMA5, MMP14, SPP1, HIF1A, RHOC, HRAS, COL1A1, ASPH, SEMA3A, NPHS2, TRAF2, SPHK1, KNDC1, KCNS2, CHRNB4, PTGS2, INSIG1, PAFAH1B1, MBL2, NGF, GLP1R, TRPM1, DRD1, KCNK10, MTDH, GRIN3A, SERPINB6, DLG1, IFNG, GRIN2A, KCNA1, SIRT1, RTN4, CALD1, ARHGEF37, ARID5B, GIP, ERBB2, OXT, ACTN1, GAD2, ZBTB16, FER, THY1, GRIN2D, INSC, PFN2, NOVA1, POGZ, DSCC1, TACSTD2, AP3B1, MTTP, LAMC2, PAK1, PLCG1, RAB11A, ST8SIA3

Column: srep19429-s4.xls-tchol-go-Unnamed_50
Caption: Supplementary dataset 3
Genes (145): ACTN2, TNNI2, DLG4, CACNA1D, CLCNKB, VLDLR, NUMBL, CYP17A1, RAB3GAP1, AMZ1, GAB2, TACR1, TRPC3, CHRNA1, ADAM10, SLC27A5, ACTR3, TMOD4, SYNE4, RAB11A, SHC4, SCIN, ZBTB18, DNER, GPHN, ADGRG3, ITSN2, PPT1, NLGN1, PROM1, STIM1, LAT, CCL2, SERPINH1, SNAP25, SLC39A13, KCNA1, GRIK3, ADRB2, ALS2, CLEC9A, PIK3R1, FOXB1, UBE2V2, SYTL2, DSG4, ANXA6, JUN, DIXDC1, GRIK1, RAB3IP, PRKCI, GRK2, NALCN, COL1A2, ARHGEF16, MYO5A, LAMA4, SLC8A1, SLC24A4, TRPV4, ARHGEF4, CDCA5, ERBB2, KCNB1, CRIPTO, GPIHBP1, SESTD1, CXADR, COL9A1, SNCA, CYP7A1, GPR55, KCNJ2, CACNG1, GABRB1, KRAS, KCNC4, NR1H3, APOD, CNIH2, CACNB4, SULF2, FYN, TJP1, CACNG4, RABGAP1L, SMPD2, PHAF1, MBP, PLN, PLA2G10, PARK7, DRD1, CATSPER3, ARHGAP5, RDX, G6PC1, TPP1, ECI2, EFNA5, PLG, NEFM, DNAH17, CUX1, TNF, NPC1L1, COL4A4, PSMA6, CHIA, MYH7, MMP9, SCARB1, CRACR2A, DBNL, ADCY3, MAP2K1, FARP2, KIT, PTK7, KCNH2, MICAL2, PPARA, ROBO3, CSGALNACT2, RPS6KA2, SCN3A, APBA2, PSEN1, CAMK4, VCL, LTBP4, GRIN3A, ATAD1, ASS1, AGT, NFKBIE, SLC1A4, CXCL13, NPR1, CACNA1C, PICALM, NTN1, CCKAR, SPAG5

Column: srep19429-s4.xls-tchol-go-Unnamed_51
Caption: Supplementary dataset 3
Genes (143): DSCC1, FER, VTN, KCNMB1, COL6A1, RFNG, KCNU1, NXT1, SPTBN5, SOX2, NDEL1, F2R, EIF2B3, PTH, PLCG1, MYO7A, TH, KCNE2, NAPB, TNFRSF11A, ABI1, SLC12A5, PTK2, ARID5B, OXT, SLC12A3, MAPK8IP2, ACAD11, NEUROD2, PAPLN, CSNK1G2, GHR, CTSH, ARHGAP32, NTRK1, WNT5A, RAPGEF2, ARRB2, YWHAE, NEDD4L, GRIK2, PDE1A, RILP, XIRP1, EFNB3, RYR2, SFRP2, SMAD7, CFTR, RANGAP1, CHRNA4, MARK1, CACNG6, ACAD8, RET, KCNJ6, SPDL1, CPXM2, ADAM33, KCNQ3, P2RX4, CARTPT, EPHA4, SLC30A1, CARD11, APOE, TRPC4, EPHB3, ADORA1, FZD2, SV2A, HSPG2, ASPA, LIMA1, PCDH7, CACNG8, MBTPS1, WNT7A, KCNK18, KCNQ2, MYBPH, DRD2, SLC8A1, ABCA12, CACNA1I, ARPC3, GRIN3A, LIPC, ARHGAP8, NMUR1, HLX, NGEF, INS, LDLR, CYP7B1, INPPL1, CACNA1C, COL4A3, CCR1, GPR55, STMN2, PEX5, PREX1, PPP1R13L, SYK, CSRP3, NPFFR1, MET, CHAT, RASGRP4, ITGA5, KIF21B, TNXB, PARD6G, BMPR2, CACNG4, SLC1A2, STXBP2, CSGALNACT2, SMAD3, PGM3, WNT11, MUC5B, PF4V1, VCAM1, PKD1, MYO5A, NRP1, GRIK1, GRIK3, TANC1, PSEN2, STRA6, ECT2, PRKCI, PDGFRB, NLGN1, GHSR, CSF1R, NTAN1, APOF, ARHGAP15, GRM3

Column: srep19429-s4.xls-tchol-go-Unnamed_52
Caption: Supplementary dataset 3
Genes (142): ABCA2, TLX2, SMAD1, NHERF1, APP, CADM3, KCNG2, CHRNB2, FARP2, KCNK1, ITGA9, SGCA, KCNAB3, ABI3BP, FOSL1, APBA1, COL25A1, ERBB3, NRSN1, MAP2K1, CORO1A, CCL2, SEMA4F, KCNJ11, SPTBN4, MYH15, NUMB, LATS1, FBLIM1, ADORA1, ROBO1, COLQ, FAS, STEAP2, RYR2, IKBKB, PODXL2, KCNB1, FARS2, ADGRL4, PLCG1, NRAS, PEX13, CD36, VEGFA, CACNA1B, ARF1, ATOH1, CCL19, NCS1, EDN1, DLC1, RAB26, SIM2, SERPINA5, ERC1, RAPGEF4, MYH3, CREB1, PXK, GTPBP4, AP2A1, NAPB, CDH2, PTEN, ADORA2A, MYH9, ASS1, TFAP2B, GRIN2B, NRDC, DUS2, INSR, IFI27, FGF10, SPATA13, SEMA4C, EZR, CDH7, SLC24A2, ALS2, NTRK1, CACNA1I, CAV1, RDX, ATAD1, GRIN2C, PRKAB2, ANO8, GNPAT, PLCB2, ITGA5, CDHR2, PDGFB, NR2E1, KCNIP2, HDAC2, ELN, FXYD5, STIM1, UNC13B, CLN8, SESTD1, ABI1, SNX9, CACNG6, DGKI, THY1, CHKA, ADRB2, ARHGEF26, RFNG, CALM2, RGS17, NEFM, COL9A3, BCL11A, KIF1A, GRIN2A, ADAM23, FOXB1, CLASP1, PRKAR2B, SYNJ1, NLGN1, DNM3, RANGRF, RAPGEF2, CD4, ADRB1, CATSPER3, PLSCR2, CD209, AGK, SMAD3, PRAM1, GALC, CACNA1D, PAFAH1B1, PPARA, NECAP1, SCARF1

Column: srep19429-s4.xls-tchol-go-Unnamed_53
Caption: Supplementary dataset 3
Genes (144): SERPINE2, TRPV3, PLK2, LDLR, MADD, RHOC, TRPC4, GDF2, INPP5K, FDXR, RB1, VTN, ARHGEF16, RYR2, PRKACB, NTN1, KCNA10, SEMA3F, KCNMB1, GM2A, NR4A2, MAP2K1, RASA1, GRIK4, LIMA1, NCF4, IPO7, GABBR2, CHRNA1, SCN2B, CSF1R, CREB1, SYNGR2, NAPB, ADORA1, INPPL1, FGF1, TNNC1, ITGA5, CTNS, UMOD, HCRT, MYBPC3, NRSN1, ALS2, MMP26, DCTN2, ACTN1, WNT11, GCKR, CHRNA5, LAMA2, CACNA1C, PRKAR1B, PECAM1, KCNC2, FOXF1, MYO6, RALGAPB, LIPI, CLN8, TNNT1, GRM5, SLC8A1, SERPINC1, FADD, BCL2, RAB3GAP1, LCAT, D2HGDH, TH, GSK3B, DAPK1, IL12RB2, FABP4, CHRND, ITGAV, SPP1, CACNA1D, PRKCD, MEF2C, CHRNA7, ADGRA2, SPINT3, CAPRIN1, NRP2, MAPRE1, OXT, SNX11, CXCR1, CDK6, WNT4, CFTR, KCNS1, PTEN, KCNE2, NR4A3, CLIP3, SLC22A5, UNC13B, CDH7, EZR, RAB11FIP4, EYA2, ARPC1B, IMPG2, AVPR1A, PEX2, PRKAA2, NR1H3, DYNC1I1, RAF1, VWC2, RAB11A, NGEF, CACNA1B, CCL4, CHAT, CACNG6, PPARD, F2R, STRA6, SDCBP, FER, JUN, MYORG, FGD6, SPDL1, BDNF, STEAP2, FCN1, BCR, KCNT2, PJA2, SLC27A2, VDR, SCN8A, CGN, KCNG1, CDCA5, SGPL1, SLC12A2, PCDHA10, ATP1A3

Column: srep19429-s4.xls-tchol-go-Unnamed_54
Caption: Supplementary dataset 3
Genes (138): SMTNL1, SSTR3, SLC12A4, MYBPC3, CHST5, FTCD, PDE2A, IDH3A, EPHB2, KCNJ14, AGTR1, KRAS, HTRA2, CRH, SMAD2, PPARD, COL14A1, CNIH2, SLC4A1, HIF1A, SERPINE1, NLGN1, NEDD4L, OBSCN, SMAD1, GNA15, CPLANE2, ADRB2, VDR, ALS2, CNTNAP1, PTPRS, MYOG, SMAD3, CFHR4, FGFR1, TNS1, LRP1, THY1, KIF22, LSS, BCR, CPM, GABRB1, SLC6A2, APBB2, SIGMAR1, ITGB4, CRTAM, ITGA2, C5AR1, GRIN2B, ADIPOQ, RAMP2, TNC, VEGFA, LTBP4, ACTN1, COL5A3, EFNA5, APOM, PICALM, UPK3A, NF2, CRIPT, PLCG2, CDK5, CITED2, LRP6, SMC3, TANC1, MYO6, KCNU1, CHAT, CCKAR, RYK, NOS1, NKX2-5, DVL1, PLEKHA3, ERO1A, SLC11A1, RAB3GAP1, KCNB1, CXCL13, EPHA5, TMEM37, SYNGAP1, GRM5, NOS2, DDC, CHRNA3, KCNS1, EDN1, EPPIN, SEC61A1, GRIK3, ACTN3, CACNA1D, ABCC8, CCN1, PSEN1, CXCL12, RIMS1, SOX8, KIT, MYOM1, NCS1, NECTIN1, SERPINH1, GNAQ, KCNH7, DCTN2, DRD2, DMTN, SPDL1, FABP7, PRKD2, KCNJ16, FGFR2, INPP5K, GABBR1, NUMB, WNT7A, PHB1, PRKAR1B, TRPC4, NSF, ACTN4, MALL, FLT4, PKD1, PRKAB2, PLPP1, SYDE1, ARHGEF12, DLC1, IL1B

Column: srep19429-s4.xls-tchol-go-Unnamed_55
Caption: Supplementary dataset 3
Genes (138): CEP120, CELSR1, GABRA1, VRK3, SOAT1, PPOX, RASAL3, NOTCH3, TLX2, CHI3L1, KCNH4, ARPC1B, OBSL1, AGT, SYNC, GRIN2D, TMEM97, ARHGEF12, KCNG3, PANX1, KCNQ4, NR5A2, ITGAV, RALGAPA2, RALGAPA1, GNA15, SLC6A4, CTNNA1, HACE1, ANGPT1, TRPC3, ADRB2, MYLK2, CRH, C1QTNF6, FOXB1, CFTR, NECTIN1, LRP6, RASA1, SMOC2, PCSK1, PDE1B, BMP7, SPTBN2, TRPV4, DOK7, PSD2, KCNF1, HMGCR, CHST4, CASP8, TNF, KIF16B, ITGB2, RBP4, GPR55, BDKRB1, EP300, PRKAG2, FGF1, COL20A1, SYT3, IL1B, CXXC4, FREM3, GFRA3, NRAS, KCNK15, NTN1, RSPO4, ANO4, PIK3CB, CACNA1B, ADGRE2, ATP1A1, ATG10, PEX5, LIPC, NCR3, PIP5K1C, CDK5, LILRB2, SEMA3A, B4GALNT1, ZP4, NAPB, STX1A, SYNGAP1, PLCG2, RHOC, KCNAB3, IGF2BP1, C5AR1, NOS1, TTN, SMAD7, KNDC1, NFIB, AARD, TRIM27, STRA6, AGBL4, VAMP1, APOE, RILP, ZFYVE16, GRIN2A, MYL2, CACNB4, GRIK3, CCR1, DLG4, TRPM1, USH1G, CHRNB4, FGD3, SCN5A, WNT3A, RYR2, DLC1, MPDZ, SCIN, CD3G, FCER2, ACTN2, CRACR2A, NR4A3, DPYSL2, MCF2L2, TRPC4, SRPK2, ERBB3, GRK2, SYNPR, SLC11A1, DDR2, PSEN1

Column: srep19429-s4.xls-tchol-go-Unnamed_56
Caption: Supplementary dataset 3
Genes (134): HMCN1, RASA1, ACTN2, EPHA3, MMUT, MYH14, PLCG2, SGIP1, KCNN2, DRD1, EPHB3, NCS1, LIPC, DPYSL2, TRPC3, NTRK1, RTN4R, DAB2IP, CD1D, TXK, TNK2, EGR2, WNT3, PGAP1, HOMER1, TRPM1, CAPRIN2, ITGA2, ADORA1, DRD3, DUOX2, RASAL1, SEMA3A, SNAP25, PCCB, CHAT, PPARD, HNRNPK, WNT3A, ALMS1, COL12A1, NLGN2, MYLIP, PVR, PLCG1, NOS1, BCL2, ARHGEF10L, CHRNB1, CORO1A, KCNS3, CRACR2A, CAP1, UPK3A, IL13, KIF13A, CACNA1I, PRPSAP2, PAFAH1B1, TRPV1, ASCL1, TWF1, TSC1, UNC13B, INPP5K, DNAJC5, BCR, CHRM1, DST, KCNJ2, AGT, PGF, DPF2, NPC1L1, GLRA1, CACNA1C, NUMA1, SLC7A1, RASGRP4, ZNF24, DGKI, HAP1, SMAD3, P4HA3, TBCD, CCL21, HES5, GHRL, FGD4, CATSPER3, SSTR2, LEPR, CATSPER4, PDE1A, TCF21, POMC, TLX3, TBX18, PLEKHA5, FGF10, EPHA4, TCAP, NPY1R, SYK, NR2E1, KCNQ3, LRP1, CNIH2, NRAS, RELL2, VEGFA, SFTPA1, NGF, ARHGAP32, DNMBP, NGFR, PDE1C, KCNG4, APBB1, ST8SIA3, SERPINI2, CATSPERB, ADAMTS4, KCNT2, BICD1, KCNC1, WNT2, GRK2, DOCK9, CRISPLD2, GRM3, CLCA4, EPHB2, MAP1B

Column: srep19429-s4.xls-tchol-go-Unnamed_57
Caption: Supplementary dataset 3
Genes (133): NPC1L1, SERPINC1, NOS1, FZD5, CGREF1, JAM3, PRKAR2B, PDE1A, SPOCK2, FABP2, KCNMB4, RASA1, CACNG6, SYTL2, EDNRA, ATP1A1, GRIA1, MYL3, ROBO4, FGF1, EGR2, CAPZA2, PRKACG, GATA2, KCNC4, ELOVL1, PLEKHG3, CCR7, DRC4, CYP7B1, RBP4, BBS4, PRSS12, PLSCR3, THBS2, BDKRB1, SPTAN1, MCHR1, SVOP, TIAM2, BSND, CACNG4, USP8, HSD17B12, CHRNA4, CHGA, APBB1, MTTP, MYH6, ITGB7, CHRNA3, KCNU1, KDM1A, WNT4, CHAT, STX1B, LCAT, RAB11FIP4, TRPV4, ROBO1, RXRG, LYN, PROX1, ST7L, APOC2, TRDN, EP300, CNIH2, RABGAP1L, PSEN1, KCNS2, SFTPD, HTR2A, PLCG1, NDFIP1, SCN1B, TDP2, JPH1, RAC1, PDE5A, CCL21, EPHB2, ARAP1, ECT2, MAP1B, ANO5, RASGRP4, SCN3A, SLC3A2, KCNJ18, CDC20, HEXA, NRAS, SPTBN1, ADAMTS5, ACTB, TFPI2, SLC26A4, GRIN3A, CD44, UTS2R, MYL1, FOXP2, ABI3BP, BICD1, FGFR4, NPNT, PLXNB2, DNMBP, CAPZB, CRHR1, CLDN14, COL2A1, HOMER1, CREB1, CALM2, PJA2, CD36, ALDOA, CORO1A, KNDC1, VDR, MPV17, EPS8, FOXJ1, ATG7, RNF31, SCHIP1, DISC1, ARHGEF37, INPP5J, ARAP2, OSBPL5

Column: srep19429-s4.xls-tchol-go-Unnamed_58
Caption: Supplementary dataset 3
Genes (135): FGD3, CHRNB4, CAT, SERPINE2, DPM2, ARHGAP5, HMX3, ULK1, CACHD1, PRKAR2B, GJA5, MAPK7, CACNA1B, NOS1, RYR2, WNT7A, KCNT2, MLC1, STX1A, RB1, AGPS, CD36, ASPH, KCNA1, SLC18A2, GRIK1, CYFIP1, MYO3A, KCNQ2, MATN1, PRKCD, ID4, PI3, CAMK1D, EXOC6B, POPDC1, CPB1, DTNBP1, VAV2, ITGA1, ATP2A2, JPH1, CLN8, DRD2, C1QTNF1, ADGRD2, PMAIP1, DNAJC2, SKI, AGRN, CACNA2D4, CORO7, ADA, GAS6, ANGPT1, CTSG, NPC2, BCL2, AKR1C1, DRD1, FLT1, ADAMTS1, EMID1, STK25, ABCC8, RGL3, ATP1A3, SNX29, ARFIP2, PTEN, CHRNA3, BARHL1, TBX2, SCN2B, ABL1, SLC4A8, LPAR3, GPIHBP1, EFEMP1, LAMP5, JUN, DRD4, HES5, CALM2, UCHL1, KCNH2, FGD6, SNAP25, KCNK1, CHRNB2, ACTR3B, MYH9, ILK, P2RX4, DMD, CACNA1C, GLTPD2, LIPC, PRKAR1B, CTNND2, NLGN1, MMRN2, EGR2, GRIN3A, BCL11A, EPHA3, RGS13, MYH6, CCN1, RAPGEF4, RHOC, BMPR2, CDH10, AVPR1A, ACTR2, PPP1CA, MYL2, WNT5A, P2RX1, FGFR2, GAN, DICER1, MYO9B, MAP1B, ZP3, ID2, PLEKHG3, GRIP1, FGF12, KCNK2, SLC22A12, WDR62, F2R, S100B, S1PR4

Column: srep19429-s4.xls-tchol-go-Unnamed_59
Caption: Supplementary dataset 3
Genes (135): ACTC1, SEMA3E, APOL5, KIF16B, PRKAG2, PTGS2, NKX2-1, PLCG1, PCDH8, ARHGEF11, CCL21, KCNK18, SGIP1, ATP8B3, ADAMTS9, DBN1, ITGB4, OSBPL1A, TRPC4, ASPH, PRKAA2, CERS5, MYO19, ACTR2, DRD4, ADCY4, MGP, AKAP6, LAMP5, ICOS, VEGFA, DPYSL3, FBXO45, ITGA6, COL4A2, VDR, KCNB1, SYPL2, RAPGEF4, NSF, SLC24A2, ARHGEF4, FCHO2, MYBPC2, CPT1A, DLG1, WNT4, ACVR2A, CUL5, ANO10, COLEC12, ACSBG1, DMPK, FSTL3, CACNA1D, SERPINE1, FOXF1, ATP10D, LCK, PEX13, RAB3B, FGF10, MTOR, GNA15, MAPK14, AGT, ADAM9, TACR1, SLC12A5, DSG1, CLGN, NRAS, ANG, SHC3, CORO1B, STRA6, ALS2, SNCA, RABGAP1L, MAP2K1, LYN, CSNK2B, HNF4A, AVPR1A, CRH, MARK2, RANGAP1, PTEN, KIT, GRIK1, A2ML1, GRIN3A, NCF2, SCHIP1, SYNE2, WNT3A, PRKCD, ATP2A2, LIPG, PLA2G15, SEMA3F, ARHGEF16, KCNK4, MYH6, RSPO4, CHRNB4, HRG, CRHR1, DLG4, NOS3, SPTAN1, POU4F3, PAFAH1B1, NGFR, FGD5, NRXN2, KCNV1, DUS4L, MYO1A, ATG7, EPHA4, OSBPL5, CHRNA5, DGAT2, MYO7A, PSEN1, GNAQ, PKD1L3, SPOCK1, EPHB2, CAV1, KCNK15, KCNE2, ITGA2B, SMURF1

Column: srep19429-s4.xls-tchol-go-Unnamed_60
Caption: Supplementary dataset 3
Genes (133): MAP2K1, PDE1B, NPHP3, CCR7, TMEM37, KCNA4, CACNB3, CRHR1, PREX1, WASL, ATP1A4, SLC11A1, NDN, SERPINA5, TAX1BP3, SSH1, CD47, GRK2, SLC6A4, CHAT, CRH, ABCC4, POU2F1, AXIN1, MSR1, SFTPD, CNN3, VCL, PIAS3, COL3A1, SLC18A1, PSD4, GPR55, DYNLL2, THY1, EPHB2, LUM, PTEN, ACTG1, PODXL, LRP2, FUT8, RANBP9, CHI3L1, KCNIP2, NF1, TRPC7, KIT, EPHB6, CD44, NOS1, KIF13B, GPIHBP1, EP300, RERG, CCR1, SCN5A, SCN2B, TRPC4, MVK, RAB11FIP2, CD63, AGRN, PALM, ID2, GRIK3, TULP1, SLC30A3, ACHE, PZP, PGM1, AGT, KCNQ3, CLDN18, CLEC3B, VILL, ITK, GCGR, CHRNA4, JAK3, RPS6KB1, GABRB3, CACNA1B, PRKAR1A, ATAD1, GRIK1, FSTL3, LGI1, SPARC, NXPH2, CAMK1G, LYN, TIAM2, GNAQ, LEMD2, LSS, MYOD1, PSEN2, CACNA1C, UGT8, GREM1, CX3CR1, SLC9A8, PGF, MTO1, FOXJ1, AIF1, MEP1B, MET, SCN4A, PSEN1, HMGCR, SLC24A4, RYR1, KCNG2, TRAF6, DGUOK, CHRM2, RFT1, ECT2, DRD1, CCDC85B, LAMTOR1, KDM2B, RNF139, CNTNAP1, PKD2, PREX2, DSC1, ERBB2, PRKACB, KLHL1, PIGX

Column: srep19429-s4.xls-tchol-go-Unnamed_61
Caption: Supplementary dataset 3
Genes (135): SIPA1L1, MYOZ2, CTNNB1, BRAP, GNG7, OSBPL9, VEGFA, LTA4H, PTCH1, KCNA10, PRKAR2A, SLC4A10, ATN1, COL4A3, MYL6B, MNX1, CRCP, ADCY6, ITGB8, CDH10, CD9, ESR2, CADM1, SOAT2, TH, STMN3, ACHE, CPT1A, CERS2, CACNG5, BCR, EGR2, PDE2A, KIAA0319, TIAM2, SOAT1, GPHN, PDE1B, ATP1B2, SRR, RYR2, RNASEH1, KCNJ4, SMAD1, HMBS, EPHA5, KCNS1, RAPGEF4, DPM1, PAFAH1B1, ACTN4, KCNJ16, CACNA1G, STARD3, NOS3, RGS14, PIK3R1, GRIK2, MBP, TERF1, RANBP2, TINAG, CNN3, RYR1, CACNG4, DNM2, GRIA2, CNGB1, RGS8, COL3A1, EPN2, PNLIPRP2, DMTN, CSTB, CDK5, SLC5A6, CNGB3, ANLN, GLRA1, KCNK1, TRPM1, MT3, COMP, CCR1, STK24, RET, LGI1, FGF1, ARHGEF17, ADAMTS20, PLCG2, ATP8B3, PLPPR4, FOXRED2, LIN7A, MINK1, GATA2, ARF6, ZP3, IQSEC1, STON2, ARHGEF26, PRDM4, CTNND2, DEDD2, INSRR, STIM1, TLN2, SERPINI1, MAPK8IP2, VDR, NTRK1, NPY, GPR55, HTR2A, ABL1, KCNJ11, BICD1, EPHA1, NXT1, ABCC9, DNHD1, LEF1, SIRT1, TXK, TTN, AJUBA, SPP1, HSD17B12, DMPK, GABRB1, RALA, RASGRP4, HES5, WNT10B

Column: srep19429-s4.xls-tchol-go-Unnamed_62
Caption: Supplementary dataset 3
Genes (131): SPTAN1, FGFR2, DTNBP1, SOS2, MYO1B, VPS11, FGF10, CAD, CACNA1C, NHERF1, TLL1, SCN2B, SPTSSB, NTRK1, AVPR1B, RIMS1, ANO6, CCL26, KCNG1, STMN3, MDK, ZFPM2, NHERF2, CALM2, ITGA11, CIDEA, SLC26A8, PLK2, SCYL2, NOS2, SLC3A2, FLNC, ANKRD1, SIPA1L1, DMGDH, FGF12, LEPR, CTSG, SLC17A7, PLOD1, SFRP2, PLA2G10, SERTAD2, HOMER1, STIM1, ERC1, ABL1, NRDC, CD47, ADRA1B, MAP1B, CHRM1, TRAPPC4, GAS6, BBS2, LPA, SEMA3F, GRIN2B, SERGEF, TRPV6, GRM5, RYR1, NLGN1, DRD1, GPR65, CLN8, PAFAH1B1, CLSTN3, TNNT1, VWA1, JUN, KCNA2, TXK, COL8A2, SLPI, RXRA, KCNG4, PMCH, DLC1, ITGA6, TBCD, PDPK1, DYNLL2, PTK2B, ADIPOQ, CRHR1, ADCY10, EPN2, ECT2, HYAL1, CATSPER3, CACNG5, CREB1, AHI1, PRKACG, FYN, CLIP3, AGTR1, EPHA4, F2R, SPTBN2, TRPC4, KCNQ4, KCNU1, CPTP, TWF1, ADRB1, FGD5, CELA3B, RYR2, MLPH, CCBE1, SEMA3E, RAMP1, SCNN1B, RAPGEF4, NPC1L1, SNCA, CTNND2, LGR4, SYNRG, MYO1F, MAG, GCH1, TBC1D12, FGD4, EDNRA, ADM2, FSCN2, KCND2, ATP10D

Column: srep19429-s4.xls-tchol-go-Unnamed_63
Caption: Supplementary dataset 3
Genes (129): SLC6A1, CHRNA4, RYR2, CTNND2, USP2, GATA6, EMILIN2, CNIH3, STK25, BCL2, TACC3, SFRP4, KCNJ9, ADCY3, CXCL12, MSR1, STXBP5, ARAP3, PTK2, FSTL1, PRKCQ, PPT1, CRHR1, GREM1, EGR2, RALGAPB, GNA13, APOLD1, ECEL1, TSC1, NTRK1, RET, UBAP2L, RIMS1, ACVR2A, HTR1B, SMAD3, EDNRA, SESTD1, CDC42BPB, ADA, NPY1R, SLC26A11, SERPINA5, INPP5D, RASGEF1B, MARCKS, WIPI1, CACNA1B, CACNG4, ANG, CRH, NOS1, FOXP2, HTR5A, CLIP1, PLA2G4B, CTHRC1, COL11A1, FZD4, APOC4, ADGRE1, BBS2, PRKAR1B, NID1, ALS2, ATP8B2, GLRB, MERTK, RTN4RL1, LPL, KCNAB3, SNAP25, ADRB2, KCNJ8, MIB1, NPY, ITGAD, NKX2-1, TJP1, S1PR4, KCNJ18, MICAL1, SCN1A, KCNH4, CHRNA1, KCNK13, SLC18A1, CNR1, PIP5K1C, DRD2, ARHGAP5, TFAP2C, LGALS1, ADCY10, NCF2, SERPINB1, COL4A4, AMBP, MAN2A1, TIMP2, FSTL3, RGS2, PARD6B, RYR1, KLC4, LAMC3, BCL2L11, FOXA2, CHRNB4, KCNK5, GABBR2, ACTA1, RASGRF2, FDFT1, KCNG3, LCAT, JPH1, ARHGEF2, SLC25A12, SSH1, AGTR1, DENND1A, CHKA, ADRB1, ITGA1, SCN2A, FGD3, MYL6

Column: srep19429-s4.xls-tchol-go-Unnamed_64
Caption: Supplementary dataset 3
Genes (128): RHOC, ARHGAP10, DRD3, ERO1B, RGL3, SLC1A5, FOXA3, PAX6, CTNND2, CACNA1C, MUC17, STRA6, MPPE1, RAB3GAP1, KATNA1, LAMB4, SNAP25, CDK5, MAP2K7, VEGFB, HOMER1, NRIP1, ASPH, ACTN4, TRPC4, GOLIM4, PLCG2, CATSPER4, VCL, CLN3, ERBIN, SMAD4, ATP11B, CXCL12, PTEN, FITM2, NDNF, PTGS2, MYL12A, NOS3, PITPNA, GNA15, SCNN1B, CD44, RASGRF2, KCNF1, COL6A3, TBC1D2, RET, RYR2, SLC18A1, SRF, GNG12, ZFYVE16, NMUR1, EPB41L5, LGI1, NCF4, ARF6, HCN2, SCN4B, CHRNB3, PDGFRB, CAT, INPP5K, RAC1, CPZ, KCNT2, S1PR4, KIF12, ATP2A2, CHRNA10, ARFIP2, CREB1, EYA2, PAFAH1B1, CRAT, ADAM8, ANO7, DRD2, SNAPIN, RCC1, PRKCI, CELSR1, DISC1, RAPGEF2, AVPR1A, SCN1B, DMD, KCNJ16, SYT2, DIXDC1, STX1A, CAPZB, ITGA1, NMU, RACK1, ADCY4, MAP2K1, SCNN1A, MYPN, KCNH2, HMGCS2, NET1, ARSA, ARRB1, MBL2, RASGRP1, CASP10, SPTBN4, COLQ, METTL8, PICALM, IL1A, TSC1, EPHA1, ADAM2, MAS1, ARHGEF16, CDC42, KCNN2, NCKAP1L, EPHA2, ID4, KCNS3, ROBO1, NRP1, JMY

Column: srep19429-s4.xls-tchol-go-Unnamed_65
Caption: Supplementary dataset 3
Genes (132): BCL2, HNF1B, CSRP3, PPT1, SFRP1, KCNK18, CHRNA3, SCP2, CCKAR, GRIN2A, SPHK2, ACTN4, CXCL12, SESTD1, SEMA4D, WDPCP, ARPC4, USP6NL, LCK, CFLAR, SERPINB8, TSC1, KCNG3, AP1B1, FXYD3, HDAC2, NRP1, LAMA3, CKMT2, PDGFRB, STAT5B, ARHGAP32, GLTP, PTPRF, ATXN2, RGL1, TRPV2, ADCY4, ATP1A3, GNB2, GNAQ, SDC1, BMPR2, ALB, RILP, SALL1, LRRC7, FEZF2, TRPV4, COL9A1, WDFY1, EMX1, CASQ1, CX3CL1, RSPO3, CACNA1E, FGF1, CALCRL, MYO1C, OSGIN1, MCAM, TSSK6, SCN4A, LOX, GYS2, KCNJ10, HOMER1, CXCL13, CDK2, KCNN4, CPA3, RAB3GAP1, INSIG2, PRKAR1B, APC, CACNA1B, PRICKLE2, VAX1, MGST1, CHST10, NOX3, CD47, OSBPL1A, PXK, AGT, PTEN, MARVELD3, EFNA5, TYRP1, PLOD2, CTNNB1, TRPC4, UCN, RALGPS2, NCF2, RYR2, GIGYF2, SCNN1A, KCNC4, EPHB3, STXBP3, SCN8A, CTNND2, PRKAR1A, NEURL2, TWF1, CHRNA4, ARL2, MAP1B, AHI1, SNCG, GRIN3A, GREM1, MYL7, SLC24A2, DIXDC1, ID2, GRK2, SPOCK1, CRACR2A, APOD, ALS2CL, ARHGDIG, NOD2, SPHK1, PLCB2, SNAPIN, SNCA, ACSM2A, CACNG5, CACNB1, TECTA

Column: srep19429-s4.xls-tchol-go-Unnamed_66
Caption: Supplementary dataset 3
Genes (129): NCS1, CLEC4M, BIN1, ARL2, F2RL1, ADAM8, JPH3, BIRC5, SYNGAP1, OBSCN, SYT7, RYR1, PAX8, PHOX2B, BCL2, MEGF10, PRKCQ, RYK, P2RY1, APOH, SYNJ2BP, APBA1, PLCB3, SYDE2, PXK, CDH2, COMT, ITGAM, SLC1A5, GABRA1, ARHGEF4, RAB3IP, KCNG4, CLEC7A, NID2, TTYH1, KCNK2, JPH1, ADRA2A, RANBP9, CD36, OTX2, KCNK10, SERINC1, NRP1, GPSM2, GNA15, POU3F3, CELSR1, MVK, C1QTNF9, NGF, TAMALIN, FGFR1, FOXP2, PRKACB, ARHGEF18, ACHE, CDHR2, CHRNA3, CHRND, RIMS1, CACNA2D4, CCL21, KCNQ2, TRPM1, PEX13, OLIG2, COL4A4, CYP39A1, GSK3B, FABP3, KCNG2, TRPV5, PDE1B, C10orf90, SEMA4D, TH, KCNC3, ECM2, CACNA1C, PDE2A, TANC1, PREX1, TACR3, OSBPL9, APOE, PRKAR1A, KCNC1, MAP2K1, KLK8, CRACR2A, PIGK, FERMT3, GRM3, NRP2, TRPV2, HACD3, SERPINE1, DLC1, CACNB1, DST, HDAC7, CXCL12, DPYS, COL3A1, PDLIM5, SCNN1A, PAFAH1B1, GLRA1, AP1S1, FGFR2, STARD9, ADAM10, SCN5A, TRIM32, FLNC, POU4F1, GRIK4, DNAJA3, IRAK4, NEXN, GRM2, THY1, WNT3A, MYL5, DGKI, PLEK, TRPC4

Column: srep19429-s4.xls-tchol-go-Unnamed_67
Caption: Supplementary dataset 3
Genes (130): PLD2, SOAT2, ITGB5, CXADR, CBFA2T2, INPP5J, PCTP, OTX2, CELSR1, CD247, EPHB2, PEX2, MCF2L2, SQLE, SNX1, DOC2B, PDE2A, TGFB2, DYNLT2, PCDH12, CTTNBP2, AAAS, ABCA2, WFDC12, MYL12B, ARF6, TRPM1, SLC12A7, TXK, VCL, PLEKHG6, AGTR1, TBX20, CNGB1, DLL1, NDEL1, SLC18A1, APOL4, NCF2, CADM1, AATF, EPHA3, PDGFRB, MET, CD2, ACTB, MVD, KCNE3, BMPR2, CAV1, ERMN, MTHFR, ACHE, SCN1A, MMP20, EWSR1, ITPK1, ABHD6, CHRNB4, DAB2IP, PJA2, PRKAR2A, NPNT, ADORA2A, KCNA10, ARHGEF10L, RHOC, SLC12A9, ESPN, FGFR1, ADGRF3, FSTL1, CRHBP, ECT2, SCN3A, BMP7, KCND2, KCNC4, C5, CACNG5, ACTG2, JPH3, CHRNB2, KCNJ2, KCNK4, TUB, JUN, MARK2, CDK5, SLC38A7, FGD2, CHRNA3, LTA, AHSG, UTRN, GPNMB, CHRNA4, ICAM2, GRK2, CACNB1, CBLL1, BMP1, GRIA2, KCTD8, GNAI2, KCNJ13, ASPH, C1QL3, CNKSR1, OTOF, ATP10D, DSPP, CRACR2A, DICER1, HCN1, LRP1, RASGRP4, SCN2A, RAB11FIP4, COL19A1, TBC1D10C, HCK, NR2E1, CUL5, RANBP2, TBC1D10A, FGF10, THRA, DOK7, SLC17A7

Column: srep19429-s4.xls-tchol-go-Unnamed_68
Caption: Supplementary dataset 3
Genes (129): MTMR2, RIC8A, TRPM8, RALGAPA1, ADRB1, CX3CL1, CACNG4, SCN4B, DRD3, TGFB2, PRKAA1, RASAL3, ARHGEF1, TNFSF4, DTNBP1, NDC80, FGFR1, SIGMAR1, HSPA8, PLA2G7, ADAM10, MAP3K1, BDNF, ANXA2, LTK, SNX6, SEMA7A, EPHA2, F2R, CDHR2, GRIA2, TRIM27, OXT, RCBTB2, APBA1, FXYD5, GUCA2B, ENSA, OPTC, CDK5, KCNA3, PTK2B, CALM2, BMP4, TSC1, NPPA, SCN3A, SALL3, APC, TFPI, CCN2, VWF, CLN3, SPTAN1, CTSB, MYO1G, AVPR1B, DNAH8, C5AR1, GSK3B, PLCG1, ARHGEF19, PSEN1, F11R, CATSPER4, GHRL, GIPC1, SYNGAP1, BDKRB1, RASGRP4, SLC12A6, RASGRF2, SMPD1, PFN2, ISL1, PTCH1, FCN2, PDGFRB, ECT2, PLK2, KCNJ11, KCND2, LRSAM1, AIF1L, ADAMTS6, SLC4A1, FGD6, INPPL1, SMAD1, ADRB2, RAB27B, CELA3B, MYO5B, HNF1B, CHRNB2, GNAI2, EDNRA, F2RL1, C1QTNF8, CRHBP, FGD4, PTEN, NLGN2, AARS1, PSEN2, ADRA1B, PRKAA2, TRPC7, NXPH4, KRT19, UBC, MAP3K20, GRIK1, CHRNA4, DUS3L, PTX3, PAFAH1B1, KCNV1, CHRNA3, SUSD5, SLC3A2, AGT, DKK1, HOMER1, CHKA, MAPRE1, NLGN1, CHRNB4, PRKAR2A

Column: srep19429-s4.xls-tchol-go-Unnamed_69
Caption: Supplementary dataset 3
Genes (126): S1PR4, TWIST1, RPH3AL, MAPKAPK3, WNT3, KCNE2, SYT10, AVPR1B, ZCCHC14, WNT1, PITPNA, FMO2, SRC, LAMC2, WNT5A, UCN3, RAPGEF4, DSTN, FCN3, DRD2, AGT, CACNA1B, PLK2, SLC24A1, SC5D, CHAD, BMP7, MUC17, DAB2IP, NPY1R, HOXD9, CXCL13, CHRNB2, DLL4, CALM2, BCL2, MYOM2, KNCN, F2R, RAMP2, ACAT1, FDFT1, SGK2, CHRNB4, LIPI, PCNT, DBNL, APC, DRD3, FABP4, DNAH10, JPH1, RB1, NOS3, TNF, GABRG1, PIK3CB, TAX1BP3, VAMP5, CTNND1, UBC, COL17A1, ARHGAP32, SPA17, ATP2A2, NSF, SCAMP5, LMX1A, PTCD2, CHRNA5, CCT8L2, KCNH2, CBL, RARS1, MLPH, KCNJ18, SLC25A17, FKBP4, CLASP1, PXK, KCNA4, ALS2, AMN, CORO6, BIN1, ARHGEF10L, ARHGEF40, ADRB2, ARHGAP8, MYL9, RAB5C, BAG4, POU4F2, SCN5A, TANC1, SLC3A2, INS, SFTPA2, RAMP3, INPP5J, DLC1, PARD6G, PSAP, GH1, SOX2, LPAR3, EPHB4, NF1, HES5, SIRPG, KCNA5, TSC1, PPP3CB, CACNA1C, CHRNA9, GRM5, NEUROD4, FOXP2, NLN, PCDHB6, CEACAM1, GNA13, TGFB2, SLC22A8, CDC42BPA, GRIK1

Column: srep19429-s4.xls-tchol-go-Unnamed_70
Caption: Supplementary dataset 3
Genes (125): AGTR1, TMEM37, NMUR2, ATP2A2, GOPC, ADAM11, RAPGEF2, RYR1, P2RY1, PTEN, ACVR1B, KCNIP2, SLC22A8, STEAP1, SCN3B, CXCL12, PHPT1, JPH3, HMGCS2, NTF4, IGDCC3, ZFYVE27, RHOJ, ABL1, RALB, DPYSL2, TINAG, KCNG1, WNT7B, PLA2G5, GRK2, MYO9B, AVPR1A, RGL2, INPP5J, PTGS2, APOD, SRF, RBSN, DRD4, SLC6A4, GABRB3, VDR, GABRG1, ATP2A1, ADAMTS1, CAV1, FOXA1, GRIK3, CCL26, ANGPT2, LEF1, SCN8A, CCL19, SHISA9, PHLDA3, AP2A1, NECTIN1, NOS3, PODXL, COL4A1, MOV10L1, MYL1, KCNH4, RHOC, OMG, NPPA, KIF1B, KCNA7, AGT, SCNN1B, CATSPER4, PCNT, ALS2, TRIP6, MTMR2, KCNJ4, ARHGEF5, MKKS, DRD1, COL14A1, CALR, PDE1A, MLXIPL, SLAIN2, DRD3, RABEP1, LPIN1, GNA13, ITGAV, FCER1A, SSH3, CD84, SFRP5, DAB2IP, THBS1, APOL3, ITGB1BP1, CDH2, KLRD1, LBR, LPA, HAPLN1, GLRB, BAD, CRHBP, PSEN1, PSEN2, PHB1, CHRNA3, CACNA1B, ALDOA, BMP5, GJA1, ADNP, DNAJA3, SCRIB, TNNC1, GRIK1, EPHA1, KCNG4, SLC18A3, ARHGEF11, CDC42BPB, ADA

Column: srep19429-s4.xls-tchol-go-Unnamed_71
Caption: Supplementary dataset 3
Genes (126): AMTN, CSF1, ZPBP2, RAPGEF2, EDNRB, CLEC7A, TBC1D16, HEXA, CHRNA4, CLCN6, KCNA2, VPS16, MAPK14, ECM2, CHRNA3, RGL3, GNPAT, LHX1, CLASP1, KCNK5, RAB5C, CACNA1G, DST, EPS8, ACVR1C, PKHD1, LRP1, SCN5A, BCAR1, KDR, HMSD, STEAP3, LAMB1, TRPV4, ARL1, COL5A3, PIK3R1, MYH9, HTR2A, CDH20, ATP1A3, PTCH1, DRD3, PPARG, PLD2, RASAL2, AP1S1, GRIK1, PIGG, SPATA13, NTSR1, ADGRG7, ADAM2, FMNL3, TMSB10, ACAA1, ECM1, PTEN, TNF, SFTPD, MFAP5, MERTK, SCN11A, AVPR1A, LIMK1, RHOA, ROBO1, CATSPER3, PRKAG2, TRPC4, CACNA1E, ACTG1, TDO2, NRP1, BARX2, GNAQ, HOXD10, GJA1, MALL, CADM3, CAPN3, PLEKHG4, PLCG2, AXIN1, PTK2B, SSH1, ARAP1, SCN2A, TIAM2, ADORA1, CEP120, MYO5B, ZFYVE27, TNFRSF10A, HIP1R, TRPM4, SEMA3A, SCN4A, CACNB1, INSIG2, SNRK, PSEN2, PTK2, PLCG1, GABRB1, KCNS1, MAP3K1, PPT1, PMPCB, ROBO4, BICD1, ARL2, EPHA3, KCNH2, WNT7B, PRKAR2B, CCL19, HDLBP, BCR, TWIST1, DPYSL3, KCNN2, DRD2, MUL1, CHRNB4, COL6A3

Column: srep19429-s4.xls-tchol-go-Unnamed_72
Caption: Supplementary dataset 3
Genes (124): APOBR, ADORA3, PAFAH1B1, SNX13, CELSR3, SLC17A8, ARPC4, SPHK2, TRPV6, SDCCAG8, TBC1D22B, CLCN3, ADRB2, CYP4F12, SNCAIP, PKD2, LTA4H, PSEN1, FYN, ACVR2B, TIRAP, PCDHB10, BICDL1, TANC1, NGF, DRD1, SLC13A4, DPYSL3, ADCY4, PLK2, CLN8, CACNA1B, SEMA4F, PRKCD, APOM, PDLIM5, GBA1, TEC, JPH3, SMOC2, HES5, RANBP10, KCNG2, TSC1, HIPK1, CADM1, CYP39A1, KCNC4, ZEB2, CHRNB4, ICAM3, RAMP2, CHRNB3, SERPINA5, MAP2, TIMP3, MTDH, FGF10, CLN3, KCNJ18, CDK5, ITGAV, GPHN, MYH9, PAX7, ARHGEF25, NR1H2, EPHA4, IRX3, ARAP1, MYO1A, IQSEC3, PTGES, CAV2, DBNL, COL9A2, IRS2, SCARF1, RPS27A, VWC2, NPC1L1, THY1, ALDH1A1, COLEC11, NDN, KLC2, ZNF703, CATSPER3, CRH, KCNJ14, NHERF2, GAS2L2, SNCG, COL28A1, DLG4, HCRT, GNAQ, SCN5A, SERPINB9, SYT7, INVS, HTR2A, COQ6, PPARG, RAB2B, ACVR1C, CHRM1, SFTPD, AXIN1, IRAK3, CACNA2D4, HCN4, AHSG, NHERF1, APLP2, CD36, PTGS2, CDH2, DSTN, FBLN7, BBS4, ACAT1, TNF, EXOC3L1

Column: srep19429-s4.xls-tchol-go-Unnamed_73
Caption: Supplementary dataset 3
Genes (117): HTR1E, FEZF1, KCNF1, FGD3, CSF1R, MIA3, VDR, ALB, BIRC5, DDR1, WNT7B, SPINK4, EPHA3, DVL1, CACNG5, PKD2, CNIH3, PLXNB1, RAB35, ADGRB2, MEF2C, SUSD5, APOC2, EOMES, COLQ, KCNH2, MPZ, PTPA, TRPV4, SH3GL2, NEBL, GRM5, EPHA1, NPY, THBS1, GPAM, RPS6KA4, CACNA1E, C3, GDPD5, GABRB2, BCL2, CD36, PODXL, LGI3, MVD, ADORA1, CAMK4, CLCNKB, BMP10, MSR1, WIPI1, BCAN, CXADR, SLC32A1, DLD, ASTN1, SMARCA4, GCGR, NR3C1, MYO1F, PDE1B, APC, ARHGEF16, DLG4, NCKAP1L, AGT, VAV2, SPN, MMP2, FYN, MET, HFE, CDK5, CUL5, FGFR2, KCNE3, THRA, KCNQ4, CHRNA4, THY1, SYK, MAPK11, ABCG4, RCE1, FAAH, MYH6, NRDC, CCM2, CHRM3, SPP1, CATSPERG, GNAI2, CCL5, COL6A2, CDH2, LAMB1, PREX1, MARK2, DRD1, DICER1, RYR1, TRPC1, PTK7, PTGS2, IDI2, TBC1D2, KCNQ2, NDFIP1, GRIK1, JAK3, MYO9B, HAS2, B4GALT1, CCL2, ARHGEF1, CRISPLD2

Column: srep19429-s4.xls-tchol-go-Unnamed_74
Caption: Supplementary dataset 3
Genes (120): CLCN1, GREM1, APH1B, NODAL, DPEP1, KCNA10, RAB7A, EXOC1, VANGL2, SCN8A, GDPD5, CACNA1C, CACNG4, PAFAH1B1, KCNC1, TRPC7, RIN2, CHRNB2, ALDH9A1, PTK2, TRPV2, CXADR, NUCLEOLIN, FOXF1, NDEL1, SLC24A2, EHD4, CUL5, WNK2, GEM, SLC7A8, HCK, CHRNA10, DPEP2, PARVA, PSEN2, LZTS1, PPARG, DCTN2, DICER1, GRIK1, VWF, ECT2, AP1G1, GLRA1, TXK, STXBP1, DIXDC1, CHMP3, ANG, CRHBP, PRKAR1A, NPY, C6orf15, NPFF, TULP1, GRM5, RAC3, ARHGEF39, ROBO1, MPDZ, WNT4, TPM2, COL12A1, WFIKKN2, APOL4, ENAM, SCN7A, KIT, CPT1B, PCDHB16, STEAP4, GABRB3, TNFSF4, KCNS3, BBS4, TLN1, IL6ST, KDR, PLEKHG6, USP6, SNCA, COL8A2, IRS1, ADRB1, DMP1, KCNMB1, RGS14, PKHD1, ITGAV, KCNK4, CALB1, MEF2C, MYLK3, RIC8A, MSX1, ST7L, ABI3BP, LIN7C, AFG3L2, DOCK3, PTK2B, PREX2, LHX1, NR5A2, CNBP, HS6ST1, KCNB1, MYO9B, FGD6, NPC1L1, KCNJ8, PITX1, CXCL8, LIPI, MYORG, NDRG1, NHERF1, DISC1, MYH6

Column: srep19429-s4.xls-tchol-go-Unnamed_75
Caption: Supplementary dataset 3
Genes (115): PASK, PCOLCE2, CX3CR1, GULP1, PTPRF, CCL21, CXADR, ARHGEF10L, ILK, DRD2, PTCH1, DVL1, MYO18A, PSEN2, ARPC2, GPR55, ARHGEF11, PIN1, NPY, FOXP2, SMPDL3A, COL1A2, ATP1A4, ACADVL, RAMP2, CHRNB1, DRD3, SCN3B, SHISA9, LYST, WDR62, EAF2, INVS, CDC42EP4, ADRB1, CACNG5, PPM1F, SLC12A1, SNTA1, GRIN3A, CACNA2D2, HAPLN1, WWTR1, HEXB, ENG, OBSCN, LAMC1, ADAM9, ATP1A2, BCR, PLK2, ERG28, KATNB1, SEMA4C, HIP1R, LCK, COL7A1, SNCA, EDNRA, CRH, DTNA, NPB, RAPGEF2, GABRR2, SCN11A, SCN5A, MYOG, SLC38A10, JPH1, PKD2, BRSK2, ARAP1, DSTN, FKBP1B, CCL5, SPTBN4, RPS27A, SLC12A4, TH, EPHB3, ACAA2, SYT4, KCNS2, CHRNA4, ADORA1, COL21A1, PCDHB9, CTSG, ADNP, SLC24A1, C3AR1, ARF6, CLCNKB, TMEM163, WNT3, FOXG1, SHC1, MYO5B, PAX6, HCN2, NID1, NISCH, MYH9, ALS2, KCNJ4, MAPRE1, CNIH2, POU3F3, ARFIP2, PDLIM3, CHRNA1, PIGC, CACNA1C, SIGMAR1, CDH6

Column: srep19429-s4.xls-tchol-go-Unnamed_76
Caption: Supplementary dataset 3
Genes (117): S1PR4, RASAL2, PAK1, ULK1, CACNA1E, F2R, CSF1R, PDE2A, GRM5, LHX5, WNT6, CILP, DAXX, ITGB3, GALR3, ARHGEF2, APBB1, BMP5, CACNA1H, KCNA10, SLC8A2, THY1, RAB3A, RPH3AL, MAPK12, CADM3, COL17A1, LINGO1, COL7A1, KATNB1, PTGS2, MYO6, RYR1, PPP3R1, TGFBR1, ITGAV, ABCD3, PARK7, PTN, MTTP, GCDH, SPOCK2, SERPINE3, NCS1, SNX9, DNAI2, FGFR4, NGF, FOXS1, BSPRY, HIF1A, MYLIP, CRHBP, LCK, KCNJ11, PGLYRP2, VAMP1, CLIP3, KCNK18, VCL, CDC42EP5, ADAMTS10, ADA, MEF2C, MYO1F, SNAP25, ILK, KCNJ10, BCL2L11, STRN, KCNB1, PAH, TRPV4, ATP2A1, TANC1, CXCL12, NTRK1, AFG3L2, CACNG5, SLC22A16, RYK, AXIN1, ROCK1, TCF21, PREX2, LAMB2, GRIK4, DRD2, SRF, SOBP, CLTCL1, AOPEP, NCF2, RAB27B, SC5D, COL5A3, AQP2, BCL11A, TP53INP1, EPO, HTR2A, KCNH6, PRTFDC1, F3, RALBP1, SNX13, ARFGEF3, CLIC5, RNF10, FGFR1, ADRB2, DICER1, EFEMP2, CACNG4, PSAP, CLN8, HSD17B7
